Paper: PMC12066244 (part 2 of 11)
Gene lists read by software from the paper's tables and supplementary files (Rummagene). Names were converted to human gene symbols, whatever the organism studied; row order is not kept.

Column: FSN3-13-e70239-s001.xlsx-2-Unnamed_20
Genes (191): ABCB5, ABCC2, ABCD1, ADRB2, AKR1B1, AKR1B10, ALDH16A1, ALDH1L2, ALOX5, ALPI, AMDHD2, AMPD1, AMPD2, ANKRD17, ARRDC5, ASH1L, ATAD3A, ATG2B, ATP5MC3, BAIAP3, BDNF, BLM, BMP1, BOLL, C2, CBLB, CCDC167, CDA, CDC25B, CLCN4, COMTD1, COQ7, CSH1, CTSL, CUL2, CYB5R1, CYP11B1, CYP20A1, CYP2F1, CYP2J2, CYP2W1, CYP4F2, CYP4X1, D2HGDH, DECR1, DNAJB2, DNTT, DRC4, DUSP1, EDF1, EFHD1, EHBP1L1, EIF1AX, EIF4A3, ENG, ENO3, EYA2, F12, FBXW11, FCER1G, FCER2, FDX1, G6PD, GABRA6, GDA, GOLPH3, GOT2, GPD2, GPM6A, GRIN2D, GSTM3, H2AC11, HBA2, HHEX, HK2, HPS5, IFI44L, IFNB1, IL1A, IMPDH2, ITIH2, JPH2, KCNH1, KIF22, KIF2B, KLHL22, KLK4, KPNA1, KRT75, LARS1, LDHD, LEPR, MAOA, MAP3K11, MBOAT2, MECR, MIPEP, MMP9, MRRF, MT-ATP8, MTRR, NDUFA8, NFATC2IP, NFU1, NMS, NOS2, NOS3, NPR3, NTMT2, NUS1, OLFM4, OR51E2, OXCT2, P4HB, PATZ1, PCDHA10, PDCL3, PDE6B, PGA5, PGD, PGK1, PGS1, PIGN, PIN1, PLA2G4A, PLOD3, PLPP1, PMM2, PNKP, PPARD, PPARGC1A, PPIH, PPIL3, PPM1F, PPT1, PRDM10, PRPF6, PRRX1, PRSS53, PRTN3, PSMD9, PTDSS2, PTGDR2, PTGER3, PTPN2, RAC3, RAD54L2, RASL12, RDH5, RERGL, RGCC, RPL15, RPL35, RPS16, SAT1, SCGB2A1, SEC22A, SELENOI, SEPTIN10, SERINC4, SERPINI1, SLC13A1, SLC30A5, SLC35A5, SLC7A2, SLC9A1, SLC9A5, SORD, STT3A, TAAR5, TADA3, TAS2R1, TAT, TMEM250, TMEM87B, TMPRSS11D, TMPRSS11F, TP53, TP53I3, TRAP1, TRDMT1, TUBA3C, TUBB1, TXNRD1, TYR, UBE2E2, UBE2W, UGT2B28, UGT3A1, UMPS, ZNF385B

Column: FSN3-13-e70239-s001.xlsx-2-Unnamed_21
Genes (190): ABHD14A, ACO2, ACOD1, ACTRT2, AKR1B1, ALDH1A3, ALPI, ALPP, ANKRD42, ANO7, ANTKMT, ARFGAP2, ARFGEF2, ARL5C, ATP5MC3, ATP7A, ATRN, BACE2, BDNF, BFSP2, BICD2, C2, CA13, CCL27, CCR4, CCT7, CEL, CHEK1, CHRM1, CLPB, CNNM2, COMTD1, COQ7, CRPPA, CRY1, CTSC, CTSF, CTSO, CYP26A1, CYP2C8, CYP2D6, CYP3A4, CYP3A43, CYP4A22, CYP4F2, CYP4F3, CYP7A1, DDX20, DECR1, DHCR24, DOCK11, DUSP4, DYRK1A, EFTUD2, EIF4A2, ETFDH, FAM216A, FANCL, FKBP1C, FKBP3, FMO5, GFOD2, GGPS1, GLUL, GPHN, GPR15, GRAMD1C, GSR, GTF2F1, GTF2F2, GTF3C3, GUCY2D, GUSB, HAL, HEPH, HIBADH, HMGCR, HMGCS1, HNF1A, HSD17B13, IL12B, ISCA1, KCNH1, KIF21A, KYAT3, MASP1, MDH1, MED10, MED13L, MED23, MSR1, MTRR, MYOF, NDC80, NDOR1, NME7, NOS3, NUDT12, NXN, OLAH, OR51E2, OR6C2, OSBPL3, P4HA1, PAN2, PANX1, PDSS2, PGAM1, PHGDH, PIWIL2, PLA2G4A, PLCD4, PLCG1, PLD6, PLPP4, PLPP5, PNKD, PNPLA2, POLK, POLR1C, POTEI, POU3F1, PPIL3, PPP3R2, PRKCH, PRKRA, PRSS21, PSMA6, PSMD1, PTGER1, R3HDML, RAB6C, RABL6, RAPGEF4, RCC1, REG3G, RELA, REV1, RGS21, RINT1, RNASEH2A, RNF215, RP2, RPS7, RRS1, S1PR1, SATL1, SDS, SERPINA5, SHF, SIRT3, SLC11A1, SLC1A4, SLC25A5, SLC2A8, SLC9C2, SLCO1B3, SLCO1B3-SLCO1B7, SMS, SMYD2, SORD, SPICE1, SRP14, STK24, STMN4, STX8, TAC1, TADA3, TIMP1, TKTL2, TLL1, TM7SF3, TMEM87A, TMPRSS11E, TNFRSF11B, TPI1, TRPM3, TUBB3, TUBB4A, TUFM, TXN, TXNRD1, UBE2T, UGT1A3, UGT2A1, UNG, UPP1, VAT1L, WIF1, XDH

Column: FSN3-13-e70239-s001.xlsx-2-Unnamed_22
Genes (182): ABCB5, ABHD17B, ACSL3, ACSM1, ADH1A, AGO1, AKR1E2, ALDH2, ALDOB, AMY1A, AOPEP, ARF5, ARPC3, ASCC3, ASH1L, ASMTL, ATG7, ATP6V1E1, AWAT1, B4GALT1, BACE2, BRF1, CA4, CA7, CALN1, CAMK1, CCDC80, CCNYL1, CDS1, CERS2, CHD8, CHRNA1, CHRNA2, CNOT4, COMTD1, COQ5, CRP, CRPPA, CTBP2, CTRL, CTSO, CTSZ, CYB5R4, CYP1A2, CYP20A1, CYP26B1, CYP2C8, CYP2F1, CYP4F22, CYP8B1, DDX21, DDX3X, DDX50, DNAI4, DNAJB2, DYNLRB1, EHD3, EIF2AK3, EPHA8, ERI2, F12, FDPS, FEN1, FKBP1C, FMO5, G6PD, GAPDHS, GATA6, GET1, GLUL, GNE, GOT2, GPAA1, GPX1, GPX3, GPX5, GPX8, GRIA4, GUSB, H2AC20, HAL, HELB, HMGCL, HMGCR, HMGCS1, HSD17B11, HSPA9, IDI2, IFIT1B, IL3, IMPA1, IPO7, IRAK1, ISG15, KIFC1, KLHL11, KLHL27, LACTB, LRAT, MAOB, MAPKAP1, MED13L, METAP1D, MGAM, MGLL, MICAL3, MMP9, MSN, MTRR, MVD, MYB, MYBL1, NKTR, NLRP3, NTMT2, NTNG2, NUDT11, NUDT12, OR2AG2, OR2B2, OR51E2, OSBPL8, PDIA3, PECR, PFN1, PGA3, PIM3, PLA2G2F, PLCB1, PLCZ1, PLD1, PLD2, PLPP2, PNKD, POLI, POLR1D, POLR2F, PPT2, PRDX2, PRKG2, PROP1, PTP4A2, RAD23A, RBKS, RERGL, RFC2, RND2, RP2, RPE65, RPL11, RPL7, RUSC1, SAG, SCAMP2, SDHAF3, SLC14A1, SLC3A2, SLC47A1, SLC6A19, SLC9B1, SND1, SPPL3, STX2, SUCLG1, SYNJ2, TES, TF, THOP1, THRA, TOMM7, TUBB3, TVP23C-CDRT4, TXN, TXNRD1, TYR, TYSND1, UGT1A10, UGT2B10, VILL, ZFAND5, ZNF674, ZNF689

Column: FSN3-13-e70239-s001.xlsx-2-Unnamed_23
Genes (181): ABCA4, ABCD1, ABHD17B, ACSL3, ACTR1B, ADD2, AFG1L, AGMO, AGRP, ALDH16A1, AMPD3, AOX1, APMAP, APOL4, ARHGAP9, ARNT, ASMTL, ATP5MF-PTCD1, BCAT2, BDH2, C4B, CA8, CALN1, CAND2, CASK, CDK5RAP1, CES3, CHD1L, CLPB, CMA1, COLQ, COMTD1, COQ7, CTH, CTRL, CTSZ, CYP11B2, CYP1A2, CYP27A1, CYP2J2, CYP2W1, CYP4A22, CYP4B1, CYP4X1, CYP51A1, DBT, DDB1, DGKQ, DHCR24, DUSP4, DYNLRB2, DYRK3, EEIG1, EIF5A2, ELAVL3, ENO4, ERCC4, FADS2, FAT4, FMO5, GFER, GNB3, GOT2, GPT2, GSTT2B, GSX1, GUCA1B, GUSB, H3C13, HADHA, HEPHL1, HERC4, HMGCS1, HMGCS2, HOGA1, HSD17B1, HSPA14, IDI2, IFFO2, IFNG, IRAK1, KDR, KIR2DL1, KLK4, KLRB1, KYAT3, LEPR, LMNB1, LTA, MAVS, MBOAT2, MGAM, MPI, MPO, MRPL1, MTRR, NAGA, NAGS, NAT9, NEURL1B, NKRF, NKTR, NT5M, NUS1, OAS3, OR52B2, OR6C70, P4HA1, PANK1, PDK4, PFAS, PFKFB1, PFKFB4, PFKM, PGD, PGGHG, PHLPP1, PHYKPL, PIGK, PIGM, PLA2G2F, POLK, POU2F1, PPP5C, PPP6C, PRDM10, PRSS21, PTBP1, RAD51, RANBP2, RAP1B, RETSAT, RGR, RNASEH2A, RNF44, RPL5, RPS15A, RPTN, RSL1D1, RTN4IP1, SDS, SEC11C, SERINC2, SERPINB12, SETD7, SIN3B, SIRT3, SLC29A3, SLC3A1, SLC47A1, SLC7A11, SLC7A4, SLC9A2, SOCS6, SORD, SPCS3, SPICE1, SSH3, SUFU, TATDN1, TBXAS1, TDRD12, TESMIN, TFRC, TMEM33, TMPRSS11E, TMPRSS11F, TOP1MT, TP53I3, TRNT1, TRPM8, TRPS1, TUBA3D, TUT1, TXN, TXNDC9, TXNRD1, TYW1, UGT1A9, UPB1, ZNF311

Column: FSN3-13-e70239-s001.xlsx-2-Unnamed_24
Genes (175): AADACL2, ABCB10, ABCB4, ABHD14A, ABHD5, ACOT6, ACTA1, ACTR2, AKR1B10, AKR1E2, ALDH1A3, ANTKMT, AR, ARHGAP35, ARMC8, BFSP1, BOLA2, CBR1, CDK19, CHMP5, CHRNA2, CLEC2B, CLPB, CNGA2, COMT, CPNE1, CRMP1, CSNK1G3, CTBP1, CYP20A1, CYP21A2, CYP27C1, CYP2A7, CYP2C8, CYP4F2, CYP4F3, DAGLA, DDX5, DECR1, DECR2, DHCR24, DIP2A, DMBT1, DNAI3, E2F1, E2F6, EIF1AX, EIF4A1, EMC1, EPHA8, FADS2, FAP, FBXO6, FECH, FLOT1, GALM, GDE1, GDNF, GFOD1, GLRA1, GLRX2, GPR173, GPX2, GPX3, GPX7, GPX8, GRPEL1, GUCA1B, GUCY1A1, GUCY2D, HADHA, HADHB, HAO1, HBA2, HBM, HCFC1, HDAC6, HECTD1, HPD, IDI1, IGFBP1, IL1B, IMPDH2, ING5, IVD, KAT5, KCNB2, KCNH1, KCNT2, KLK4, KLK7, KRAS, LARP6, LCT, LDHAL6B, LEPR, LMCD1, LNPEP, LRAT, MACROH2A2, MAPK3, MASP1, MATK, MCM7, MEF2C, MFNG, MMP9, MPG, MRPL38, MRPS7, MVD, NFKB1, NOL6, NPC1L1, NPL, NUDT12, NUDT21, NUS1, OR2J2, OSM, OXT, PANK1, PANK3, PCYT2, PDHX, PGA3, PHLPP1, PJA1, PKNOX2, PLA2G4A, PNPLA7, PPCDC, PPIH, PRDX2, PRDX3, PRKG2, PRRX1, PSMA7, PSMC4, PSMD9, R3HDML, RAD51C, RANBP2, RELA, REN, RUSC1, SEPTIN10, SET, SLC11A1, SLC22A4, SLC2A8, SORD, SPICE1, SSTR1, SULT1C2, TARS3, TAT, TESC, TFCP2L1, TMEM87B, TMPRSS11D, TRHDE, TRPM4, TSPYL4, TXNDC16, TXNRD1, UCHL1, UGT1A5, UGT1A9, UPP1, VAMP5, VAT1, VAT1L, WDR5, ZFAND3

Column: FSN3-13-e70239-s001.xlsx-2-Unnamed_25
Genes (175): ABCA3, ABCB4, ABCC10, ABCC3, ABHD5, ACOT4, ACSM1, ADA, ADRB2, AFG3L2, AFM, AKR1B10, ALDH1A3, ALDH1L2, ALDOB, AMY1A, AMY2B, ANTKMT, APOC2, ASMT, BAAT, BDH2, BLK, BOLA2, BPNT2, BRAF, CA14, CA2, CACNB3, CD4, CDH1, CERS2, CES5A, CNNM3, CSN2, CYP21A2, CYP26C1, CYP2A6, CYP2J2, CYP4A22, CYP4F2, CYP4F22, DCLRE1C, DDB1, DDX10, DDX39A, DEGS1, DHODH, DHRS1, DNAJC5G, DOLPP1, DRD2, EIF5A2, ENO4, ERCC3, ERI2, EXTL1, FADS2, FDPS, FOXP3, FRMD4B, GLRX2, GLUL, GNB3, GOT2, GPNMB, GPX7, GUCY1A1, GUSB, HADHA, HERC6, HHEX, HINT1, HMGCR, HMGCS2, HP, IDI1, IL1A, IMPA1, IMPDH2, IRAK4, IRS4, ISX, KCNAB2, KCND2, KCNH1, KCNIP2, KHDC3L, KIF26B, KLHL27, KLK7, KMT5C, LHX5, MAP3K19, MATK, MBOAT2, MC1R, MECR, MLH1, MMP9, MNT, MPO, MRPS7, MTPAP, NME7, NOS2, NOTCH1, NPC1, NTHL1, OCA2, PALS1, PAM16, PCMTD2, PDIA2, PFN1, PGA5, PHGDH, PKN3, PLCD1, PLOD3, POLK, POLR2C, PPARD, PPIA, PPIF, PPP3R2, PRDX3, PRKCQ, PSMA8, PTGIS, PTGS2, RAC1, RARB, RASL11A, REG1B, RPS6KB1, RSPO1, SCARB1, SERPINF2, SHPK, SIN3B, SIRT3, SLAMF6, SLC27A2, SLC2A10, SLC3A1, SLC47A1, SLC7A2, SLC7A9, SLC9A4, SLC9A6, SMYD1, SORD, SP2, SPICE1, TESC, TF, TFB2M, TMPRSS11D, TP53, TPSD1, TRDMT1, TRIM24, TTC12, TUBB1, TUBB3, TYRP1, UBE2W, UBTF, UCKL1, UGT2A1, UGT2A3, UGT3A1, VAT1, ZDHHC6

Column: FSN3-13-e70239-s001.xlsx-2-Unnamed_26
Genes (178): ABCA4, ABCB10, ABHD4, ABTB2, ACAD8, ACTB, ADPRM, AKAP19, ALDH1A2, ALDH1A3, ALDH2, AMPD1, ANKHD1-EIF4EBP3, AP4M1, ARF3, BBOX1, BRD4, BTRC, C8A, CERS3, CFAP74, CHRD, CLCNKA, CLPB, CLPP, CNR2, CSF3, CTH, CTSH, CUL4A, CXCL8, CYP11B1, CYP20A1, CYP2C9, CYP2F1, CYP4A11, CYP4B1, CYP4F2, DCLRE1A, DDX18, DGAT2, DLG3, DNAJA4, EBPL, EEF2, ELOVL4, EML5, EPHX2, EPS15, FKBP6, FLOT1, FMO4, FOXD4L5, GATA5, GCDH, GGPS1, GNAT1, GNRH1, GRIA4, GUK1, HBM, HCFC1, HMGCS2, HNF1A, HNRNPA3, HP, HSD17B8, HTRA3, IBTK, IDI1, IL11, IRAK2, IREB2, ITIH4, KCNAB1, KCNAB2, KLK8, KMT2C, L3HYPDH, LEPR, LIPF, LONP2, MAPK1, MBD5, MCCC2, MFSD2B, MMP9, MOCS3, MRPL38, MSMO1, MVD, NAGA, NDOR1, NFE2L2, NME4, NOS3, NOX4, NQO1, OR10J1, OR3A1, P4HA1, PA2G4, PALMD, PANK3, PARP1, PCK1, PDK2, PHYKPL, PI15, PIGQ, PLA2G2F, PLCB1, PLD2, PLPBP, PLPP4, POLH, POLR1A, POR, PPARD, PPAT, PPIAL4G, PPIG, PPP5C, PRRX1, PTP4A2, RASL11A, RETSAT, REXO1, RPL35, RPLP1, RTN4IP1, RTP2, SC5D, SCAMP4, SCNN1G, SLC25A48, SLC25A6, SLC29A3, SLC30A6, SLC45A3, SLC9A1, SLC9A5, SLC9B1, SMYD2, SP1, SPICE1, SRSF6, SULT2A1, SUMO2, TANC2, TAP1, TAS2R3, TAT, TBXT, TFRC, TMPRSS11F, TMPRSS13, TRPV2, TSLIG1, TSPYL4, TSSK2, TTC7B, TTLL1, TUBB3, TUFM, TUT7, TXNDC16, TYR, UBA52, UBE3B, UBQLNL, UGT1A3, UGT1A9, UGT2A1, UGT3A1, VAT1L, WNK3, YIPF6

Column: FSN3-13-e70239-s001.xlsx-2-Unnamed_27
Genes (175): ABCA7, ABCC12, ABHD14A, ABHD5, ACAP2, ACOT13, ACSS1, ACTC1, AGPAT5, ALAS2, ALDH1L2, ALDOB, ALPP, AMPD1, ANO6, ARF3, ASMT, ATP8A1, BARX1, BCKDHA, BRCA1, CAD, CAPN10, CAPS2, CASK, CD320, CD79A, CETN2, CHRM4, CHRM5, CKAP5, COPS4, COQ7, CYP26A1, CYP2A7, CYP4F22, CYP4F3, CYP4X1, CYP51A1, DBF4, DDX59, DECR1, DEGS1, DHRSX, DPYS, EGF, ENO1, EPHX2, ERI2, ERP27, ESF1, F11, FBP2, FKBP1C, FMO5, GABARAP, GABRG1, GALM, GBE1, GCDH, GDA, GDF3, GEM, GHRL, GJA3, GJB2, GOT2, GUCY2D, HAO1, HBM, HM13, HMGCL, HMGCR, HNRNPA1, HSPA9, IAH1, IFFO2, INF2, IRAK2, ITIH4, KCNH1, KIF22, KLHL27, KLK3, KLK4, KRT26, LCT, LGALS3, LGSN, LIPN, MARS2, MEST, MLH1, MMP9, MRPL11, MSR1, MUSK, MVD, NAPSA, NBL1, NEK7, NFKBIA, NISCH, NQO1, NR5A1, NTRK2, NUMBL, OXNAD1, PCDH8, PCDHGA5, PCK1, PDK2, PES1, PFN1, PGD, PHF7, PHLPP1, PI15, PITX3, PLAT, PMM1, PNO1, PPBP, PPP3R2, PRDX2, PRSS22, PSMD9, RAB43, RAD51D, RNASEH2A, RNF149, RNPEPL1, RPS20, RTN4, SEPTIN8, SERPINB4, SFPQ, SGSH, SHF, SLC25A11, SLC45A1, SLC5A6, SMO, TBX5, TERF1, TFRC, TIPIN, TMPRSS11D, TMPRSS11E, TMPRSS11F, TNFRSF12A, TPI1, TRAP1, TRHDE, TRPM5, TTC28, TUBA3D, TUBB1, TUBB3, TXK, TXNDC11, TXNRD1, TYMS, TYR, UBQLN2, UGT1A6, UGT1A9, UROD, VAMP3, VAT1L, YBX1, YBX2, YME1L1, ZDHHC17, ZG16

Column: FSN3-13-e70239-s001.xlsx-2-Unnamed_28
Genes (175): ABCC10, ABCD1, ACADSB, ACCS, ACSL3, ACSM2B, ACSM5, ACTR1B, ADRA2C, AGPS, AKR1C1, ALOX12, AP2S1, AQP8, ARMS2, ATG2B, ATP5MJ, ATP6V1B1, BBOX1, BCKDHA, BCO2, BEST1, BRCA1, CA14, CA3, CASP3, CASP9, CATSPER1, CCNC, CDC37, CDK4, CFAP43, CFAP52, CFHR1, CHRNA7, CNBD2, COG1, COMTD1, CRISP1, CRP, CTRL, CTSO, CUBN, CXCL13, CYB5B, CYB5R4, CYP21A2, CYP24A1, CYP2B6, CYP39A1, CYP4F2, CYP4F22, CYP4X1, DDX17, DHODH, DHRS7B, DIP2A, ENTREP1, EPRS1, ERH, ERMN, ERP27, FABP9, FADS2, FANCM, FKBP6, FSCN1, GEM, GFOD1, GPR135, GSR, GSTO2, HADHA, HDAC3, HELQ, HEXA, HMGCS1, HOPX, HTR3A, IDH3A, IDI1, IL1A, IPO13, IRGC, KCNA6, KCNAB2, KCNH1, KEAP1, KIRREL3, KLHL27, LACTB, LGALS3, LIPC, MAEA, MED1, MED23, MNT, MYD88, MYO9A, MYOF, NAGA, NAT1, NFKBIA, NIPBL, NKTR, NLGN2, OR4D9, OXNAD1, PAG1, PCSK2, PER2, PGA5, PIGM, PITX2, PIWIL1, PLD2, PMM1, POLB, POLR1D, POLR3A, PPP3R1, PRDM10, PRSS22, PSKH2, PTGFR, RAD51, RASAL2, RGS4, RHPN2, RNF130, RRS1, SAA4, SCGB2A2, SDC4, SDHC, SELENOI, SERPINA3, SETD7, SGPL1, SIRT3, SLC14A2, SLC2A1, SLC30A2, SLC45A1, SLC6A19, SLC9A1, SLC9C2, SLK, SPICE1, SPTAN1, SREBF2, SRL, SRMS, TARS3, TBC1D17, TIRAP, TMPRSS11D, TP53, TP53I3, TPI1, TUBA3D, TUBB3, TUFM, TXK, TYW1, UBE2D1, UGT1A10, UGT1A3, UGT1A6, UROD, USP28, VAT1, WDR33, WNK2, ZNF347

Column: FSN3-13-e70239-s001.xlsx-2-Unnamed_29
Genes (171): AADACL2, ACO2, ACP4, ACTA1, ACTC1, ACVR1, AIFM3, AKR1D1, ALDH1A2, ALOX5, ALPI, AMDHD2, ANKRD45, AR, ARF3, ARHGDIA, ARID1B, ARL5C, ARNT, B2M, BCAT2, BFSP2, BIRC3, BRD1, C1RL, CALCR, CAPN15, CD40LG, CD69, CFAP52, CHUK, CRISP1, CTH, CUL5, CYP26C1, CYP2A6, CYP2A7, CYP2C9, CYP2F1, CYP4B1, CYP4F2, CYP51A1, DHRS4L2, DHX40, DLX2, DNAJB7, DPYSL5, DUSP12, ELOVL4, ENO1, ERI2, EXOSC8, FAS, FDPS, FEN1, FGF4, FMO5, GCSH, GGPS1, GLUL, GPD2, GPX5, GSTT2B, GUCY1A1, GXYLT1, H2AC11, H2BC18, H3-3B, HADHA, HGF, HLTF, HMGCL, HMGCR, HTR1B, HTRA4, IRAK1, IRAK3, JAK2, JPH3, KCNA4, KIF21A, KLHL27, KRT74, LCN1, LDHAL6A, LIN54, MED25, MEST, METAP1D, METTL3, MGAM, MMP2, MMP9, MNT, MOGAT2, MTFR2, MTG1, MTHFD2, MYLIP, MYO5B, NDOR1, NDUFS4, NEK6, NLK, NOS3, NUS1, OR2G3, OXCT2, OXER1, PAM16, PCSK2, PDK2, PGLYRP3, PHF12, PLCB1, PNPLA6, POLH, PPIAL4G, PPIE, PPIF, PRDM10, PRSS58, R3HDML, RAB11A, RAD23A, RAD54B, RANBP17, RLN1, RPAIN, RPIA, SCARB1, SCPEP1, SEPTIN5, SERPINB4, SF3A3, SGMS1, SHE, SHF, SLC11A1, SLC17A5, SLC29A3, SLC2A12, SLC30A9, SLC6A1, SLC9A6, SLC9C2, SORD, SOX2, SP1, SPTAN1, SSTR2, TADA3, TCEA2, TDRD6, TMPRSS11D, TNF, TREX2, TYMS, TYSND1, UBA2, UGT2A1, UGT2A3, UGT2B17, UTS2R, VAMP4, VAT1L, VIPR1, WDR73, WRNIP1, YARS1, ZNF618

Column: FSN3-13-e70239-s001.xlsx-2-Unnamed_30
Genes (165): ABCA6, ABCC2, ACCSL, ACOT13, ACOX1, ACSS1, ADK, AFG1L, AGL, AKR1B15, ALDH1A2, ALDH1A3, ALPP, ANTKMT, AR, ARL9, ATP9B, ATRNL1, BCAT2, BCKDHA, BLOC1S1, CA9, CASP10, CD84, CEP135, CFI, CHEK1, CHEK2, CHRD, CHRM4, CNGA1, CORT, CRTC2, CSF3, CTSW, CUX1, CYB5R4, CYP26A1, CYP26C1, CYP2A7, CYP2C9, CYP2F1, CYP2U1, CYP3A43, DDX10, DECR2, DHODH, EIF4A3, ENTPD5, EPYC, ERCC6, ERH, ESR2, ETFDH, EVL, FAT2, FGF2, FGF22, FKBP10, GAD1, GDPD5, GLYR1, GOT2, GPR173, GPR4, GPR63, GPX6, GRPEL1, GSTT2B, HERC2, HIPK4, HMGCR, HMGCS2, HMOX1, HSPH1, HTR1B, IAH1, IFI44, ISL1, KAT7, KCND1, KCNH1, KLK4, KRT74, LCLAT1, LCT, LYZ, MAP3K1, MAP3K3, MBLAC2, MED25, MMP14, MMP9, MOCS3, MRPL16, MSX1, MTR, MYB, MYL7, NAGS, NDUFV2, NENF, NKTR, NOS3, OMA1, OR2B2, OR7D4, OXCT2, OXNAD1, PCK1, PES1, PKHD1L1, PKNOX1, PLA2G2F, PLPBP, PLPP4, PLPP5, PMM2, PNKP, POLI, POLR1A, POLR1C, POU1F1, PPP2R1B, PRB2, PRDM10, PRKCA, PRSS16, PRSS27, PSMC5, PTPRG, PTPRN2, PUM1, RDH14, RETSAT, REV1, RHBDF2, RP2, RRP1B, RTN4IP1, S1PR1, SAT1, SATL1, SCARB1, SERPINB9, SLC17A4, SLC25A6, SLC47A1, SLC6A20, SLIRP, SOD1, SORD, SPEN, SPICE1, SUMO2, TMPRSS11E, TOP2A, TP53I3, TPI1, TYR, TYRO3, UGT1A10, UGT1A3, UGT2B17, WRN

Column: FSN3-13-e70239-s001.xlsx-2-Unnamed_31
Genes (166): AADACL2, ABCA1, ABCA6, ABHD3, ABHD5, ACO2, ACSM2B, ACTC1, ADORA2B, ADRA1D, AKR1B1, ALDH16A1, ALDH1A2, ALPP, AMD1, ARF5, ARID3B, ATN1, ATP6V0C, BCAR1, BDH2, BRF2, BRPF1, C4B, CA14, CARNS1, CCL25, CCR1, CD1D, CD86, CDH1, CDK1, CEL, CES4A, CIAO3, CLPX, COMTD1, COQ7, CRISP1, CYP2A6, CYP2B6, CYP2C18, CYP2U1, CYP3A43, CYP4A11, CYP4B1, CYP4F22, DDX49, DEGS1, DGAT2, DHODH, DHRS13, DNAJA1, DPYSL4, DUSP18, ELOVL4, ENO3, F11, FAT1, FBXL19, GBE1, GCDH, GK2, GNB5, GNG7, GPC1, GPD2, GPX5, GPX8, GUSB, HIF3A, HMGCR, HMGCS1, HNRNPA3, HP, HSF2, HSPA5, IDI2, IFFO2, IKZF5, IL15, IRAK1, IRGM, KAT2B, KCNH1, KEL, KIF17, KLK3, KLRG2, LDHA, LGALS4, MARCHF3, MARK2, MDH1B, MED23, MGRN1, MMAA, MT-CO1, MYBL1, MYBL2, MYL10, NCEH1, NFKB1, NPS, NR1H4, NUS1, OR6C75, OXCT1, OXCT2, PGK2, PIN4, PLK2, POLI, POLQ, PPM1F, PRDX2, PRKCB, PXK, RALY, RANBP2, RASL10A, RDH11, RETSAT, RHBDF2, RNF113B, RPE65, RPL21, RRM1, RSPO1, SDAD1, SERPINI1, SLC2A1, SLC30A3, SLC30A6, SLC47A1, SLC5A2, SLC9A1, SLC9A6, SMAD7, SOAT2, SPICE1, SRD5A1, STX3, STXBP1, SULT1E1, SYNJ2, TDRD6, TECR, TF, TGM2, TMEM87A, TMPRSS11D, TRAFD1, TTC31, TUBB3, TXN, TYMS, TYR, UBA7, UGT1A1, UGT1A6, UGT3A1, WBP11, WDR5, YIPF7, ZNF346

Column: FSN3-13-e70239-s001.xlsx-2-Unnamed_32
Genes (171): ABCA1, ABCA5, ABCB10, ABCB7, ABHD17B, ACCS, ACKR5, ACOT13, ACSS3, AKR1B1, ALDH18A1, ALKBH3, AQP9, ATG4A, BECN1, BICD1, BMP1, CACNA1S, CASD1, CASP3, CDC14A, CDC37, CETN2, CHCT1, CHMP4C, COLQ, COMTD1, CP, CPNE2, CPQ, CSF3, CSH2, CYGB, CYP21A2, CYP2A6, CYP2F1, CYP2U1, CYP4F3, D2HGDH, DDX59, DERL2, DHRS4, DNAJA4, DPYD, DPYSL2, EEF1A2, EIF4A2, ELAC2, ERAP2, FGF19, FPGS, GALM, GATA2, GLUL, GPX2, GPX6, GRIN3A, GRPEL1, GSTA3, GSTO2, HADHA, HAGH, HIBADH, HMGCS2, HMOX1, HPD, HTRA3, IL1A, IMPDH2, INVS, KIF19, KLK11, KLK4, KMT2D, LDHAL6A, LEPR, LGSN, LRRK1, MBLAC2, MBOAT1, MECR, MLX, MMP17, MPP1, MT-ATP6, MT-CO1, MTHFS, MTRFR, MUC16, MYBL1, NAPRT, NCEH1, NDOR1, NDP, NKX2-2, NLRP3, NOS3, NR1H4, NRG4, OPRD1, OR2G3, OXNAD1, PCDH1, PDHA1, PFKFB1, PGS1, PIGA, PIGL, PIN1, PMM2, POLR3A, PPA1, PPIA, PRDM10, PRELID1, PRSS58, PTGDR, PTP4A2, QTGAL, RBM34, REM2, REN, RNASEH2A, RPE65, RPL13A, RPS6KB2, SARS2, SDHC, SERPINE3, SI, SLC27A2, SLC2A10, SLC2A12, SLC30A3, SLC47A1, SLC47A2, SLC5A7, SLC6A20, SLC9A4, SLC9B1, SP1, SPICE1, STOM, SULT1C4, TBC1D15, TBXAS1, TF, TKTL1, TMEM245, TMEM87A, TMPRSS11F, TP53, TP53I3, TPSD1, TRIB3, TRPM4, TRPV2, TUBA3C, TUBA3D, TUBB1, TUBB2B, TUBB6, TVP23B, TYR, TYW1, UBA5, UBAC2, UGT2A3, YME1L1, ZNF705A, ZNRF3

Column: FSN3-13-e70239-s001.xlsx-2-Unnamed_33
Genes (160): ABCA5, ABCB5, ABHD12, ABHD17B, ACADSB, ACAT1, ACOXL, ACSM1, ADAM10, AFG1L, AKR1B1, AKT3, ALDH1A1, ALDH2, ALOX12, APAF1, ATAD5, ATP6V0C, AZIN2, BCAT2, BCKDHA, BFSP2, BOLA2B, CALCR, CFI, CHRM1, CHUK, CLCN4, CLPTM1, COLQ, CPNE8, CTSO, CTSZ, CUZD1, CYP26C1, CYP2A13, CYP2C8, CYP2C9, CYP2F1, CYP46A1, CYP4F2, DDX21, DDX50, DGKG, DHRS13, DHX9, DYSF, EIF2AK2, EIF2B5, EIF5A2, ENTPD8, EPHB4, ESR2, FADS2, FGF4, FMO3, FOXO6, FPGS, GATA3, GCDH, GCG, GFM2, GLUL, GNE, GPT, GRIN2C, GSTT2B, GTF2A1, HBA2, HBM, HM13, HMGCR, HSPB1, HTRA3, IFI44L, IL1A, KCNAB1, KDR, KIF19, KLHL27, KLK10, KLK8, KRT74, KYAT3, LGSN, LIG3, LOXL1, LRIT1, MAP1A, MBLAC2, MBOAT4, MPRIP, MT-ND2, MVD, MYBL1, MYO9A, MYOG, NOS3, NPR1, OGDHL, OPRD1, OR51E2, OR6C76, OXCT2, OXER1, P4HA1, PAH, PDK4, PGAM4, PHF7, PIK3CG, POLA1, POLB, POLH, POLK, PPP3R2, PROKR1, PRSS22, PRSS27, PZP, RALYL, RDH13, RMI1, RNF44, RPL13A, RPSA, SERPINA5, SLC11A1, SLC13A1, SLC22A4, SLC2A1, SLC2A6, SLC30A6, SLC7A13, SLC7A2, SLC9C2, SREBF2, SRRM2, STAT3, STRAP, SULT1E1, SUMO4, TARS3, TAS2R9, TECR, TMPRSS11F, TNS1, TOMM20, TP53, TP53I3, TPSD1, TUBA3C, TUBA3E, TXNDC16, TYR, UBA52, UGT2B10, USP30, VAMP2, VAT1

Column: FSN3-13-e70239-s001.xlsx-2-Unnamed_34
Genes (167): AAMP, ABHD12, ABHD14A, ACLY, ACOD1, ACTA1, ACTC1, ACTL7A, ACTN4, ADARB2, ADD2, ADRA1A, AKR1C1, ALDH1A2, ALDH1A3, ALOXE3, AMPD2, APEX2, ARMS2, ATG4A, ATP9B, ATRX, AXIN2, BAAT, BCAT2, BCHE, BOLA2B, C1RL, CAMTA2, CHUK, CLEC7A, CLPTM1L, CP, CPNE5, CSNK1G2, CTC1, CTH, CTSW, CXCR1, CYB5R4, CYP11B2, CYP1A1, CYP24A1, CYP27A1, CYP2B6, CYP2C18, CYP2F1, CYP2U1, CYP4F2, DHFR, DIP2A, DISP2, DYRK2, EIF5A2, ELOF1, ENPEP, ERAL1, ESPN, EXOSC10, FDX1, FFAR4, FOXP3, GABRG1, GATA1, GDA, GFM2, GLRA1, GMFG, GPX7, GRIA4, GRIN2D, GZMM, H2BC18, HBS1L, HDC, HERPUD1, HGF, HHEX, HMGCR, HSD17B3, HSD17B7, HTRA3, IMPDH2, IRAK2, KCNAB1, KCNIP3, KDM2A, KIF5B, KLK3, KRT74, KYAT3, LDHD, LIPE, LOC102724197, MAOB, MARK3, MCCC2, MDH1B, MECR, MED10, MPO, MSMO1, MTR, NAP1L2, NBAS, NDOR1, NMNAT2, NPAS4, NQO1, NUDT7, OR51E2, PANK1, PANK2, PCSK2, PGAM2, PIGM, PLPP4, PNPLA7, POGLUT3, POLH, PPID, PRKCQ, PRSS53, PSME3, PTGFR, RANBP2, RARA, RBKS, REM2, REV1, RGS8, RHBDD2, RIT2, RPE65, RPL12, RPS20, RTN4IP1, RXRG, SC5D, SCNN1G, SERPINA5, SET, SIRT3, SLAMF6, SLC24A2, SLC29A3, SLC30A3, SLC3A2, SLC9A1, SLC9C2, SP1, SPICE1, TAT, TATDN3, TDRD12, TMPRSS11E, TPO, TPSG1, TRIOBP, TRPM5, TUBB, UGT1A6, UGT1A8, UGT2B17, UHRF2, VPS4A, ZC3H6

Column: FSN3-13-e70239-s001.xlsx-2-Unnamed_35
Genes (164): ABHD12, ABHD5, ACAA2, ACCSL, ACOT7, ACOX3, ACP7, ACSM2B, ADAT2, AKR1B1, AKR1C2, AKR1D1, ALDH1A1, ANO9, ASPG, ATP5MF-PTCD1, C18orf21, C2, CA7, CASK, CASP3, CCS, CD5L, CDC5L, CDK5, CDK6, CHD2, CLIC5, CLPP, CLPX, CPOX, CPXM2, CRPPA, CUL3, CYB5B, CYP17A1, CYP21A2, CYP26A1, CYP2J2, CYP2R1, CYP2U1, CYP46A1, CYP4A11, CYP4F2, CYP51A1, DGAT2, DHCR24, DHX16, DPYD, EHHADH, EIF4A1, ENTHD1, ERCC3, ERCC6, ESR2, FDX1, FOXD4L5, FOXQ1, FRYL, GATA3, GCG, GIGYF1, GJA3, GNA11, GNRH1, GPD1, GPR139, GPR65, GSPT2, GSR, GTF2F1, H2AC21, HBG1, HCCS, HLA-DRB5, HMBS, HMGCR, HSF4, IDI1, IDI2, IGF2R, IRAK3, IVL, KAT6B, KCNH1, KLK11, KMT2A, LCT, MANBA, MAPK11, MDH1, ME1, MED23, MED7, METAP1, MNT, MTHFD2, MTPAP, MTRR, MVD, NAPSA, NDOR1, NECAP2, NEK7, NFE2L2, NME4, NONO, NOS3, NR0B2, NTMT2, OVCH1, OXT, PAPSS2, PCDHGA7, PGAM4, PGD, PLSCR1, PNKD, PNO1, PPIAL4G, PRKX, PSMD9, PSME3, RAB13, RAB28, RARS1, RIPK3, RNASEH2A, RNF24, RPL12, RPL7A, RPS28, SDHC, SGMS1, SHD, SLC6A5, SRF, SSTR5, SUFU, SULT1C2, TAS2R7, TBXT, TECR, TMPRSS11D, TMPRSS11F, TP53I3, TPSD1, TRIB1, TRIM51, TTC1, TUBB6, TXNDC2, TXNDC5, TXNRD1, TYMS, TYR, UBE2R2, UBE2T, UGT1A10, UGT1A5, UGT1A6, YKT6, ZNF526, ZNF705A

Column: FSN3-13-e70239-s001.xlsx-2-Unnamed_36
Genes (166): AASS, ABCB6, ABCC3, ABHD4, ACLY, AKR1C3, ALDH16A1, ALOX12B, ALOXE3, AMPD3, AOX1, AP4M1, APOA2, ARL17A, ASMT, ATP9A, BCR, BHMT2, CAD, CARS1, CCNL2, CDK1, CDK2, CETN1, CGB8, COLQ, COMTD1, CPNE8, CTSO, CUL4A, CYB5B, CYP26C1, CYP27C1, CYP3A43, CYP4Z1, DDX10, DIP2A, DNAJB12, DPM1, EDN1, EIF2AK3, EPHA6, EPHB4, ERP44, FBXW11, FEN1, FGF4, FKBP6, FLCN, FOXN4, GALM, GFOD1, GNRH1, GPR173, GPX6, GPX8, GTF2E1, H3C12, HBA2, HEPHL1, HMGCL, HMGCR, HOGA1, HTR2C, HTR3A, ICAM1, IDI1, JPH1, KCNK17, KLK10, KREMEN2, LDHA, LRAT, LRRC47, LY96, MAK16, MASP1, MBLAC2, MCAT, MCCC1, MCHR2, MNT, MPHOSPH8, MSX2, NCEH1, NDUFS4, NEK6, NKRF, NKTR, NLRP3, NNT, NOS2, NUDT7, ODC1, OLAH, OPRM1, OR1A2, OR6C70, OR8D1, OXNAD1, PAG1, PANK1, PCK1, PDCD6, PEBP1, PGAM2, PGC, PITX3, PLD1, PLK2, PNPLA7, POLK, POLR1A, PPA1, PPARGC1A, PPEF2, PPIE, PRPS2, PRSS21, PRSS27, PRSS3, PSAT1, PSMC1, RAB7A, RDH13, RERG, RHCE, RPL13, SAMD12, SCPEP1, SDR42E1, SEC22A, SEPTIN14, SERPINA12, SHH, SIN3B, SLC30A9, SLC37A3, SLC47A2, SLC9A4, SLC9D1, SLIRP, SORD, SPEG, SPTY2D1, STAT5A, STX2, SUMF2, TKTL1, TM7SF2, TOR2A, TP53I3, TPI1, TRPM7, TTC7B, TXNDC5, TYMS, TYR, UGT1A1, UGT1A10, UGT1A5, UGT3A1, UTRN, VAT1L, WDR5, XYLB

Column: FSN3-13-e70239-s001.xlsx-2-Unnamed_37
Genes (158): ABCC5, ACAT2, ACSBG1, ACSM1, ACSM5, ACTC1, ADGRA2, AKR1B15, AKR1C1, ALDH18A1, ALDH1L2, ALOXE3, AMPD3, APEH, BIRC3, CA9, CAMK1G, CAPN8, CCNB2, CCR4, CDC50A, CELA3A, CES5A, CFHR3, CHRM5, CLPB, CNGA2, COMTD1, CRYZL1, CYCS, CYP1A1, CYP26A1, CYP26C1, CYP2C18, CYP2C8, CYP2D6, CYP2F1, CYP4F22, DHCR24, DNAJA2, DNAJA4, DPYD, ELAC1, EPHB1, ESR2, EXOG, FBL, FDPS, FECH, FES, FFAR3, FFAR4, FGF3, FOLH1, GCA, GCG, GCNT3, GGH, GLYR1, GPD1L, GPT2, GRID2, GUSB, GZMM, H1-3, HDAC6, HIBADH, HMOX1, HSDL2, IDH3B, IHH, IL11, IL21R, KDM3B, KLHL27, KLRB1, KYAT3, LCT, LHFPL5, LIG3, MAVS, MC1R, MDH1, MET, METAP2, MFGE8, MGP, MMD, MMP2, MNT, NFE2L2, NOS3, NPC1L1, NR1H4, NSD1, NSUN7, ODAD2, OPRK1, OR9K2, PARN, PAX9, PCBP1, PCMTD2, PDE8B, PDHA1, PDK3, PGAM2, PGP, PHKA2, PI16, PLEK, POMK, POMT2, PRKAA2, PSORS1C2, RAB4A, RAB7A, RAC1, RAD51B, RALA, RALGAPA2, RERG, RIPK4, RNF149, RPE65, RPS15A, SCD5, SEC23A, SELENOS, SEMA4C, SERPINA12, SLC2A12, SLC30A9, SLC47A1, SLC9A3, SLC9C2, SOD1, SSTR5, STAT6, STX2, TATDN3, TOP1MT, TRDMT1, TRIB3, TUT7, TXNDC2, TYMS, TYR, UBE2E1, UBE2J1, UGT1A3, UGT1A6, UGT1A8, UGT2A3, UGT2B4, UGT3A1, UROD, VAMP1

Column: FSN3-13-e70239-s001.xlsx-2-Unnamed_38
Genes (150): A2ML1, ABCF1, ABCG8, ABHD4, ADRA1A, AGR2, AIP, ALDH1A2, ALDH1L2, ALOX12B, ANKHD1-EIF4EBP3, ATP6V0C, AWAT1, BAAT, BOLA3, BRPF3, BRWD3, CA14, CCNG1, CCR4, CD52, CELA1, CETN2, CFAP52, CHAT, CHEK1, CHRM5, CLCN5, CRCP, CUL4B, CYP11B1, CYP11B2, CYP2A7, CYP2C9, CYP2R1, CYP4A11, CYP4V2, CYP51A1, DAD1, DALRD3, DEGS1, DHODH, DHTKD1, DIMT1, DMC1, DNAJA3, DPYD, EHHADH, ESD, FIGN, FRMD4A, GDI1, GFOD1, GFPT2, GLRA1, GNE, GPNMB, GPR139, GPX7, GPX8, GSK3B, GSTA3, GUCY1B1, GYPE, HAL, HHIPL2, HOGA1, HSF4, HSP90AA1, HSPE1, HUNK, IAH1, IDI2, IFFO2, IL15, IMPA1, KCNK17, KLK7, KPNA4, KRT7, LAS1L, LDHA, LIMS2, LOXL1, LPCAT3, MAP3K5, MATR3, MCPH1, METAP1, METAP2, MGAM, MPP1, MRAS, MVD, MYB, MYORG, NAP1L4, NARF, NECAP1, NLE1, NRDC, NUP214, NUS1, OR1A1, OVCH1, P2RY2, P4HA1, PCK1, PFAS, PGS1, PIGN, PKD2L1, PMP2, PPIG, PRKG2, PSMC5, QTGAL, RAD54B, RAP2C, RCL1, REP15, RGS18, RIPK1, RIT2, RPA1, SDR42E1, SLC12A3, SLC2A10, SLC5A2, SLC9A3, SLC9A4, STAT5B, SYNC, TDP1, TGFB1, TMPRSS11E, TP53, TP53I3, TPSD1, TRAP1, TXNDC5, TYR, TYW1, UBE2A, UBE2N, UGT1A4, UGT2B17, VN1R1, XYLB, ZMYND10

Column: FSN3-13-e70239-s001.xlsx-2-Unnamed_39
Genes (155): ABCC12, ABCC4, ABCG2, ABHD5, ACADSB, ACAT1, ACOT1, ACSS1, ACSS2, ACSS3, AGPS, AIPL1, AKR1B1, AKR1C1, ALOX12, ALOX12B, ALOXE3, ALPG, ALS2, ATM, ATP6V0C, BEST1, CATSPER4, CCNA2, CDC42BPB, CDC45, CDK1, CFL2, COA7, COMTD1, COQ7, COQ9, CTRL, CTSO, CXCL1, CYB5B, CYP11B2, CYP1A2, CYP24A1, CYP2A7, CYP46A1, DAZL, DHRS4L2, DMC1, DPM1, DPYD, ENPEP, FDPS, FGF6, FKRP, FLCN, G6PD, GATA4, GLIPR1L1, GNRH1, GRIA4, GSR, HADHA, HAGHL, HBA2, HECTD4, HELB, HOGA1, HSD17B3, HSPA12B, IFFO2, IL31RA, KAT2A, KEL, KIF1B, KRAS, MAVS, MED1, MED8, MNT, MSMO1, MTR, MTRF1L, MYB, NDOR1, NGB, NMBR, NMNAT2, NOS2, NTMT2, NUS1, PARN, PCLAF, PDE8A, PEX7, PLCXD1, PLPP5, PLS3, POC5, POLQ, POSTN, POTEJ, PPARGC1A, PPIF, PRKACG, PRSS12, PRSS22, PRSS3, PRSS53, PSME3, PTGER1, RALA, RAP2A, RASGRP2, RDH11, REL, REN, RGR, RIC8B, RNASEH1, RNF130, S1PR1, S1PR5, SEMA4C, SETD1A, SIRT7, SLC14A1, SLC23A1, SLC25A31, SLC25A42, SLC30A9, SLC40A1, SLC6A11, SLC6A19, SORD, SOX11, SREBF2, SRF, SRSF6, SUPT6H, TAAR1, TADA3, TP53I3, TPSD1, TPSG1, TXNRD2, TYR, TYW1, UBE2D4, UGT1A3, UGT1A8, UGT2A3, UGT2B15, XPA, XPO1, YOD1, YTHDC2, ZC3HAV1, ZNF622, ZNF750

Column: FSN3-13-e70239-s001.xlsx-2-Unnamed_40
Genes (157): ABCA3, ABCC4, ABCG2, ACACB, ACKR5, ACLY, ALDH1L2, ALG11, ALOX5, AMACR, AMIGO3, ANO6, ARHGDIA, ATG2A, ATP8B3, BCAT2, BOK, BRF1, BUB1B, C1RL, CABP4, CANX, CASP3, CDH3, CDK2, CDK6, CEBPB, CELA3A, CLEC11A, CNTN2, CPT2, CYB5A, CYB5B, CYP1A1, CYP27C1, CYP2A13, CYP2A6, CYP2C8, CYP2C9, CYP2U1, CYP2W1, CYP46A1, CYP4F22, DNAJB7, DNM1, DPM1, DPYD, DUSP23, EHBP1, EIF4E2, EIF5A2, FOXM1, GALM, GCG, GNE, GOT1L1, GPD1L, GPR143, GPT2, GPX4, GPX7, H3C13, HADHB, HDAC3, HHEX, HMOX1, HNRNPAB, HSD17B3, HTR1A, IDE, IDH3A, ING4, KCNAB1, KDM1B, KDM4B, KIF6, KLHL3, KMT2D, LDLR, LGSN, MACROH2A2, MAVS, MCCC1, MICU1, MRPL39, MSMO1, MTRR, MX2, NAGA, NARF, NEMF, NFE2L2, NMNAT2, NR1H4, OASL, OC90, OCA2, OLAH, OPN1LW, OR2AG2, OR51G1, ORM2, OSBP2, PCDH11X, PCK1, PDCD4, PEX7, PGD, PGK1, PHOSPHO1, PLA2G2C, PNO1, POLI, POLR3A, POLR3B, PON2, PPM1E, PRM3, PRNP, PRSS22, PTRH1, RAB11B, RALYL, RBM39, RIT2, RNF150, RPIA, RPL11, RRM2, RXRG, SIRT3, SLC25A42, SLC2A12, SLC30A9, SLC47A1, SLPI, SMC5, SNRPA, SORD, SPICE1, TADA3, TAS2R20, TBPL1, TESC, TFRC, TMPRSS11E, TOP1MT, TRDMT1, TRHDE, TUBA3D, TYSND1, UGT1A1, UGT1A7, UGT2B15, UPP1, VAT1, ZBTB10

Column: FSN3-13-e70239-s001.xlsx-2-Unnamed_41
Genes (147): AADACL2, ABCA1, ABCA4, ABCC3, ACSL3, ADARB1, AHR, AKR1C1, ALDH1A1, AMACR, ARVCF, ATG3, ATG4D, ATP6V1B1, ATP8A2, CA14, CAV1, CD6, CDC123, CDK2, CELA1, CES3, CHD4, CIAO3, COLEC12, CYB5B, CYP2A6, CYP2R1, CYP46A1, CYP4A22, CYP4F2, DCLRE1C, DDX10, DHFR, EN1, EPHB2, EPHB4, EPHX2, ERF, FDPS, FDX1, GALR2, GCDH, GLYR1, GNAI2, GPR26, GSR, GYS2, H3-3B, HAGHL, HAT1, HBA2, HDAC1, HDAC2, HMGCLL1, HNRNPA2B1, HOGA1, HPCAL4, HSD17B11, HSDL2, IDH3A, ISG20L2, ITGA2, KCNS1, KLK5, LGALS3, LTA4H, MAP1B, MARCHF11, MED1, MFAP3L, MITD1, MMP9, MRAS, MTIF2, MTR, MTRR, MYO1C, NDUFA9, NFKBIA, NNT, NOS3, OR9K2, OTX1, OXNAD1, PANK4, PCBP1, PCCA, PCK1, PDIA4, PDRG1, PGD, PLS1, POLB, POLR3A, PRKCB, PRKCQ, PRKG1, RAP2A, RBM34, RELA, REN, RIMKLB, RNF113A, RPS12, SEC22A, SLC30A10, SLC30A6, SLC3A2, SLC45A2, SLC6A20, SLC6A4, SLC7A1, SLC9A9, SLCO2B1, SLCO3A1, SMR3A, SMYD2, SORD, SP1, SPTLC3, SYP, TAP2, TEAD4, THY1, TIGAR, TMEM187, TMEM87B, TMPRSS11D, TOR1A, TPSG1, TRPV1, TUBB3, TUBGCP6, TYW1, UBIAD1, UGT1A7, UGT1A8, UGT2B17, UGT2B28, WDR33, XYLB, YIPF5, ZFAND6, ZFP62, ZIC5, ZNF347
